Paper: PMC13669580
Source: Rummagene, which extracts columns of genes from supplementary tables. Genes are given as human symbols even where the study used another organism, and not in the table's order.

Column: mmc2.xlsx-Table_S8-Table_S8_Enriched_GO_terms_for_differentially_expressed_genes_of_each_group_by_TO-GCN_analysis; mmc2.xlsx-Table_S9-Table_S9_Enriched_pathways_for_differentially_expressed_genes_of_each_group_by_TO-GCN_analysis
Genes (6): C3, C4A, C2, C5, C7, C6
